Paper: PMC11956000
Source: Rummagene, which extracts columns of genes from supplementary tables. Genes are given as human symbols even where the study used another organism, and not in the table's order.

Column: am4c07706_si_001.pdf-3-Unnamed_0
Genes (7): C2, C3, C4A, C5, C6, C7, NR4A1
